Paper: PMC6447855
Source: Rummagene, which extracts columns of genes from supplementary tables. Genes are given as human symbols even where the study used another organism, and not in the table's order.

Column: CAS-110-1464-s002.xlsx-Table_S1A-Table_S1A_Targeted_gene_and_exon_information_of_TOP_DNA_panel_V1
Caption: designed to hybridize and capture the gDNA of the target genes listed in Table **S1**  Click here for additional data file
Genes (464): PAK5, ATM, ALK, BRCA1, CD276, IDH1, COP1, RAD54L, MYCL, ABL1, SDHB, TET1, PMS2, HNF1A, TENT5C, SH2D1A, KMT2A, FLT1, NFE2L2, DDR2, FOXO1, MYC, MYCN, KLF4, ARID1A, DCUN1D1, EGFL7, PARP1, IFNGR1, PALB2, KDM6B, DAXX, SOX2, GRIN2A, ESR1, LATS2, FGFR1, BRCA2, HLA-C, CMTR2, ZFHX3, KDM5C, SHQ1, SMAD2, RPL22, BCL10, PIK3CG, VEGFA, PLK2, NF2, CDKN1A, RNF43, ACVR1, PIK3C2G, BRAF, TTK, STK40, CRACD, IDH2, DNAJB1, SETD2, EP300, GATA2, COL22A1, EZH2, BLM, EPHA7, LMO1, H3-3A, IRF4, FUBP1, TOP1, CXCR4, SDHA, RIT1, NEGR1, CUL3, ATR, DROSHA, KMT2C, FANCM, RPTOR, PPM1D, CBL, NBN, CDKN2C, MAP3K14, FGF4, NPM1, PPP2R1A, CCNE1, STIM1, PDPK1, BTK, MAPK1, ARAF, CSF1R, PTPRT, EED, YES1, BIRC3, PAX5, MDC1, NFKBIA, H3-4, PTEN, SOCS1, ASXL2, RASA1, POLD1, PRKN, ARID2, RAC1, NKX2-1, HGF, TP53, PSIP1, TERT, RHOA, TBX3, GNAS, AKT3, CEBPA, ROBO1, TSC1, HLA-DQB1, PDGFRB, TNFAIP3, TNFRSF14, CRKL, IRS1, ERRFI1, JAK2, MYOD1, MST1R, KARS1, AXIN1, SDHD, JAK3, STAT5A, SOX17, MDM2, H3C13, GPS2, SMO, CASP8, TCF7L2, EGFR, IKZF1, PTPRU, MCL1, INHA, TGFBR2, SMAD3, GATA1, MEN1, KDR, MYB, CIC, REL, H3C1, ERG, SRSF2, FOXA1, RBM10, SF3B1, GREM1, AMER1, KLHL5, MAP2K4, MAP2K1, ALMS1, PBRM1, RAD51D, CRLF2, ZMYND11, PDGFRA, RECQL4, MELK, CD79A, BBC3, U2AF1, MAP2K2, BCOR, VAV1, FBXW7, HLA-DPB1, NCOA3, RHEB, NSD1, RARA, H3C11, RAD51, PTGFRN, AKT1, JUN, TMEM127, RPS6KB2, CALR, SUZ12, CCND2, IRF6, CDK12, FLT4, SRC, IKBKE, SUFU, FANCC, SDHC, FYN, INSR, SOS1, TSHR, MAP3K13, MGA, H1-2, TMPRSS2, PIK3R3, DICER1, DNMT1, DOT1L, RRM1, TGFBR1, H3C8, CDKN2A, IGF1, ICOSLG, KDM6A, USP22, KDM5A, RPS6KA4, RAB35, BMPR1A, TCF3, CENPA, SMARCD1, EIF4E, ATRX, KMT2D, GNA11, PNRC1, XIAP, HLA-B, PDYN, MST1, ARID5B, FGF3, APC, KIT, RBL1, INHBA, SMARCB1, H3C6, SDHAF2, TSC2, ERCC3, MSH2, AR, CDKN1B, PIM1, CTNNB1, RICTOR, H3C14, MET, CTCF, H3C12, RYBP, NUP93, ERCC4, TRAF7, CD274, ERBB3, RET, PRDM1, CDH1, MLH1, NOTCH3, EPHA5, PTCH1, FMN2, FLCN, HLA-A, XPO1, DNMT3A, NOTCH1, KEAP1, NTRK2, FGFR2, H3C2, HLA-DRB1, BCL2, PHOX2B, DNMT3B, FH, BAP1, WT1, SMAD4, H3C7, PAK1, BCL2L1, H3-3B, IGF1R, RBL2, STAG2, EPHB1, IL10, RAD51B, CHEK1, CDK6, RAD51C, TRAF2, AXL, H2BC5, FAT1, YAP1, ATF7IP, NOTCH2, E2F3, BRIP1, FOXL2, IGF2, ARHGEF12, RB1, PPP3CA, EPCAM, SMARCA4, ERCC5, CDK4, BARD1, ERCC2, FGFR3, SH2B3, PMS1, ARID1B, GLI1, TP63, NCOR1, FOXP1, HOXB13, CD79B, VTCN1, CDK8, RGS7, EPHA3, H3-5, KRAS, ANKRD11, ALOX12B, MITF, ASPM, CSF3R, AKT2, PPP6C, CDKN2B, CDC73, BRD4, SOX9, IRS2, RAD50, BCL6, CBFB, PIK3R2, RAF1, CTLA4, PDE4DIP, STK11, STAT5B, KAT6A, PTPN11, AURKB, MSH6, H3C3, ABRAXAS1, NRAS, PGR, MTOR, PTPRS, MALT1, PASK, SNRPD3, IL7R, VHL, ACVR2A, ETV1, ELOC, ARHGAP35, ID3, FANCA, FLT3, TET2, CCND1, NTRK1, KMT2B, MAPK3, POLE, PIK3CD, PDCD1, PMAIP1, HAX1, PIK3CB, SPI1, ASXL1, PTPRD, CREBBP, DIS3, SYK, ETV6, NKX3-1, MRE11, SPEN, GSK3B, ROS1, MUTYH, JAK1, MDM4, FGF19, ZRSR2, STAT3, INPP4A, CHEK2, BCL2L11, LATS1, FGFR4, RAD21, H3C4, EIF4A2, FPR1, NF1, ERBB4, XRCC2, B2M, PIK3R1, NOTCH4, PIK3CA, FHIT, HRAS, MEF2B, AXIN2, PIK3C3, MED12, CARD11, RAD52, INPP4B, H3C10, CCND3, ERCC1, MAX, KLF5, MPL, RUNX1, TYMS, GATA3, AURKA, GNAQ, TRAF3, EIF1AX, PLCG2, ERBB2, PBK, MAP3K1, NTRK3, MYD88, SPOP, PRKAR1A

Column: CAS-110-1464-s002.xlsx-Table_S1B-Table_S1B_Targeted_gene_and_exon_information_of_TOP_RNA_panel_V1
Caption: designed to hybridize and capture the gDNA of the target genes listed in Table **S1**  Click here for additional data file
Genes (67): ERBB4, RELA, ETV1, BCL2, NUTM1, AKT3, NTRK3, FGR, CD74, NOTCH1, THADA, ATP1B1, RARA, PKN1, MAML2, BRD4, TMPRSS2, MAST2, NRG1, PDGFRA, NAB2, NUMBL, DNAJB1, NOTCH2, PIK3CA, INSR, NTRK1, MSMB, MUSK, FGFR1, EWSR1, ETV6, NTRK2, TFEB, ROS1, PRKCB, MYB, MET, VGLL4, PRKCA, BRD3, ETV4, ESR1, PDGFRB, MYC, FGFR3, RUNX1, PRKACA, PRKACB, RAF1, ERG, PPARG, ALK, RSPO3, FGFR2, RET, ETV5, EGFR, TERT, MAST1, BRAF, AXL, BCR, ARHGAP26, PAX8, TFE3, RSPO2

Column: CAS-110-1464-s002.xlsx-Table_S1C-Table_S1C_Targeted_gene_and_exon_information_of_TOP_RNA_panel_V2
Caption: designed to hybridize and capture the gDNA of the target genes listed in Table **S1**  Click here for additional data file
Genes (208): KIF5B, HACL1, RANBP2, NUTM1, AXL, WWTR1, PLAG1, COL1A2, ARHGAP26, SLC45A3, SUZ12, DNAJB1, AKT3, CCNB3, SRF, PRKACB, FGFR1, ALK, ESR1, EGFR, EIF3E, PPFIBP1, FAM131B, GOLGA5, BCOR, LSM14A, CARS1, RSPO2, NCOA4, MAML2, BRD4, JAK2, CREB3L2, PAX7, DAZL, MAST1, ETV4, CLIP1, KIAA1549, NCOA2, EPC1, FUS, MSN, ERC1, RARA, WT1, CEP89, NR4A3, GATM, DUX4, ACSL3, THADA, PDGFRA, MYB, CAMTA1, CLTC, NTRK2, NOTCH1, FCHSD1, PAX3, PRKCB, ITPR2, CREB3L1, HERPUD1, HOOK3, PDGFB, KLC1, STAT6, AHRR, FGFR3, EZR, MET, NPM1, AGTRAP, CDH11, BRAF, YAP1, DCTN1, GNAI1, INSR, SEC31A, FOXO1, ZCCHC8, TFEB, PCM1, ATF1, SSX4, FLI1, GOPC, SLC34A2, KMT2A, NFIB, PTPRK, EML4, FGFR2, FEV, NOTCH2, PHF1, RNF130, CD74, CANT1, NTRK1, ATIC, RUNX1, NDRG1, ETV6, PWWP2A, YWHAE, SHTN1, LRIG3, SND1, NTRK3, MKRN1, CNBP, CREB1, EWSR1, PRKACA, MAST2, SQSTM1, ASPSCR1, FN1, TFG, MEAF6, AKAP9, SRGAP3, RET, QKI, NUTM2A, PKN1, MUSK, TCF12, KLK2, ACTB, TPM4, PDGFRB, MRTFB, HLA-A, MYH9, HMGA2, USP6, PATZ1, TRIM27, SFPQ, PRKCA, RELA, CCDC6, TRIM33, RSPO3, NUMBL, FGR, TAF15, SSX2, ERBB4, WDCP, NONO, VGLL4, PBX1, CLCN6, ESRP1, VCL, STRN, PAX8, HEY1, MSMB, NAB2, DDIT3, TRIM24, CRTC3, NFATC2, TMPRSS2, SDC4, BCR, PIK3CA, CRTC1, NRG1, MYC, PPARG, ZNF444, JAZF1, ROS1, COL1A1, BRD3, PRCC, ERG, SSX1, POU5F1, BCL2, TERT, RAF1, CIC, ATP1B1, HNRNPA2B1, TFE3, SS18, OMD, KTN1, THRAP3, ZFTA, TPM3, TEAD1, NACC2, LPP, ETV1, ZSCAN30, HIP1, ETV5, GLI1, NUTM2B

Column: CAS-110-1464-s002.xlsx-Table_S1D-Table_S1D_Targeted_gene_and_exon_information_of_TOP_RNA_panel_V3_V4_for_junction_capture_method
Caption: designed to hybridize and capture the gDNA of the target genes listed in Table **S1**  Click here for additional data file
Genes (363): MYH9, NFIB, GOPC, PKN1, ACSL3, PDGFRB, ETV5, ERG, CEP89, PRKCE, HERPUD1, DAB2IP, NFATC1, LHFPL6, UBE2L3, DDIT3, ESR1, GPHN, SSX2, MLLT10, ASIC2, NF1, TECTA, FGFR3, RSPO2, CD74, PAX8, NAB2, STIL, NRG1, ASPSCR1, ESRP1, FCHSD1, CBL, YWHAE, PLAG1, ZFYVE19, KMT2A, JAK2, USP6, MCPH1, VGLL4, MIA2, HEY1, ROS1, DDX5, NTN1, LRIG3, NFIX, ATIC, PRKCA, COL1A1, CT45A2, DNAJB1, INSR, NONO, SS18L1, TACC1, SEPTIN5, SUSD1, FBXL18, ZNF444, SORBS2, USH1G, DCTN1, PRKAR1A, ZNF384, TEAD1, PHF1, NOTCH1, NUMBL, TCF7L2, MYB, THADA, CCNB1IP1, SHTN1, RANBP2, AKAP9, MAPRE1, PICALM, ZFTA, FUS, JPT1, BCL2L11, GAS7, CIC, IL6R, CIP2A, CHCHD7, AHRR, GEMIN2, WDCP, HNRNPA2B1, MAST2, PRKAR2A, TPM4, KNL1, SEPTIN6, LMNA, SLC34A2, AKT3, GPBP1L1, BCR, ELL, ATG4C, GAB2, SEC31A, CD274, WIF1, ITPR2, TERT, TET1, MSN, BTBD18, ZC3H7B, LIFR, CREB3L1, FOXO3, AXL, ERBB4, PPFIBP1, CRTC3, TFEB, FERMT2, FHDC1, EHF, CREB3L2, POU5F1, MBOAT2, SRF, NUTM2B, ACTN4, WWTR1, EIF3K, ACTB, SEPTIN8, HMGA2, MUSK, NUTM2A, CREBBP, PRKCB, LGR5, SH3GL1, AGTRAP, RNF216, COL1A2, PKD1L1, NDRG1, HLA-A, RUNX1, DUX4, AFF4, MRTFB, TFG, PDE8B, SLC45A3, SEPTIN9, NTRK1, ETV1, CASP8AP2, ACLY, PTPRK, SSX1, EPS15, PDS5A, PAX3, NFATC2, FGR, BBS9, RGS22, ARFIP1, SQSTM1, MYO5A, ABI1, RAD51B, FGFR1, CLCN6, EZHIP, STRN, VCL, ZNF703, RSPO3, CNBP, MAST1, PTBP3, TRIM33, OMD, TBCEL, CAMTA1, EGFR, JAZF1, HOOK3, BCL2, TCF3, LPP, TPM3, YAP1, CUTA, MLLT3, MAML2, ATP8B2, ALDH2, MYO1F, SEC16A, ZSCAN30, TMPRSS2, MLLT11, RET, ERO1A, SND1, KLK2, EML4, EWSR1, ETV6, CANT1, SDC4, ARHGAP26, PAX5, TOP3A, NCOA4, ELK4, EBF1, THRAP3, RARA, GABBR2, FRYL, KLC1, RRP15, MLLT1, MSMB, TCF12, NTRK2, CEP170B, TRIM24, CLTC, EIF3E, CDKN2D, BAIAP2L1, MLLT6, PRKACB, MKRN1, ZCCHC8, PAX7, NCOA1, SLC26A6, CCDC6, TADA2A, NFIA, FLI1, NCOA2, MBTD1, SMARCA5, NCKIPSD, CRTC1, ABI2, YY1, PDGFB, STAT6, TP53, VTI1A, NR4A3, SLC22A1, NUTM1, ALK, GATM, ATF1, PATZ1, RELA, ERC1, LASP1, TACC3, WDFY2, HAS2, FBXO38, CREB1, EPC1, SYCP1, ARHGEF12, CCNB3, DAZL, GNAI1, HACL1, NOTCH2, ZNF700, PCM1, PBX1, PIK3CA, TRIM27, FGFR2, TCEA1, IRF2BP2, PPARG, AFF3, PWWP2A, RAF1, RBMS1, BRD4, SFPQ, GMDS, LSM14A, BCOR, PLA2R1, FOXO4, ETV4, AFF1, KIAA1549, SSH2, MET, CYP39A1, ATP1B1, BRAF, PRCC, HIP1, GOLGA5, BRD3, FOXO1, KIF5B, FN1, SSBP2, MEAF6, CLIP1, RBM14, NPM1, PLXND1, EZR, EP300, TMCC1, SRGAP3, PACS1, AGPAT5, ABL1, QKI, ARID1A, KRAS, INTS4, SUZ12, MYC, NUP107, FEV, FAM131B, CDH11, CARS1, ACBD6, COX6C, PDGFRA, AFDN, CTNNB1, TAF15, SS18, TAL1, SSX4, FHIT, SARNP, WT1, KTN1, TFE3, NACC2, RNF130, NTRK3, CDX1, GLI1, SP3, PRKACA

Column: CAS-110-1464-s002.xlsx-Table_S1E-Table_S1E_Targeted_gene_and_exon_information_of_TOP_RNA_panel_V3_V4_for_expresion_analysis
Caption: designed to hybridize and capture the gDNA of the target genes listed in Table **S1**  Click here for additional data file
Genes (109): TSHR, PTCH1, APC, PAX5, IDH2, ATM, FLT3, NRAS, TSC1, CTNNB1, KMT2B, MAP2K1, GNAQ, PDGFRA, FUBP1, KIT, FGFR2, DAXX, H3C2, MEN1, ATRX, PIK3R1, TFRC, SMO, TET2, GAPDH, RPLP0, CSF1R, CASP8, MED12, FOXL2, ARID1A, HRAS, BRCA2, ACTB, VHL, PTPN11, TNFAIP3, NOTCH1, KDM6A, FGFR3, FBXW7, PTEN, GATA1, AXIN1, CRLF2, ALK, CREBBP, WT1, PBRM1, SETD2, GATA3, AKT1, SOCS1, JAK1, AR, KLF4, DNMT3A, RET, MAP3K1, TP53, NFE2L2, BRAF, EGFR, CDH1, HSP90AB1, CDKN2A, MSH6, H3-3A, ARID2, ARID1B, SOX9, BAP1, HPRT1, HNF1A, PHF6, CARD11, SF3B1, B2M, NOTCH2, AMER1, ABL1, IDH1, EZH2, STAG2, PRDM1, KRAS, MYD88, JAK2, MLH1, UBC, BCOR, MSH2, CDC73, NPM1, GUSB, MET, RB1, NF1, KDM5C, GATA2, PPIA, PIK3CA, ACVR1B, CBL, CYLD, MPL, TRAF7, KMT2C

Column: CAS-110-1464-s002.xlsx-Table_S1H-Table_S1H_Genes_for_intronic_DNA_probe_desinged
Caption: designed to hybridize and capture the gDNA of the target genes listed in Table **S1**  Click here for additional data file
Genes (17): FGFR3, CD74, BRAF, NAB2, TMPRSS2, EGFR, ROS1, TFE3, FGFR2, PAX8, ALK, EWSR1, NUTM1, ETV6, DNAJB1, NTRK1, RET
